Paper: PMC2262911
Gene lists read by software from the paper's tables and supplementary files (Rummagene). Names were converted to human gene symbols, whatever the organism studied; row order is not kept.

Column: 1471-2164-8-473.nxml--Protein
Caption: and is the focus of cancer research since its discovery in the mid 1990s [**4**]  Disease-related proteins with counterparts in U. maydisACADMACADSBZRP/PBRCES1CLPTM1DDCDOCK3EPHX1GCDHHEXAHMGCLPIMT/PCMT1PRSS16UGCG
Genes (12): CES1 PRSS16 CLPTM1 ACADS HEXA GCDH DDC ACADM HMGCL DOCK3 UGCG EPHX1
